Gene lists read by software from the paper's tables and supplementary files (Rummagene). Names were converted to human gene symbols, whatever the organism studied; row order is not kept.

Genes (934): AARS1, ABCB6, ABCC4, ABCG2, ABI1, ACER3, ACKR2, ACOT11, ACP3, ACTR10, ADAP2, ADAR, ADD1, ADGRG1, ADI1, AFAP1L1, AFDN, AGPAT1, AK1, AKR1B1, AKR1B15, AKT1, ALDH6A1, ALDOA, ALG10B, ALPG, ALPP, AMH, ANAPC16, ANG, ANGEL2, ANP32E, ANXA1, ANXA8, ANXA8L1, ANXA9, APLP1, APOC1, AQP3, ARG2, ARHGAP23, ARHGAP40, ARHGAP5, ARLN, ARPP19, ARRB2, ASAH1, ASS1, ATF5, ATG4B, ATG7, ATP1B1, ATP23, ATP5F1C, ATP5MC1, ATP6V0A1, ATP6V0E2, ATP6V1B1, ATP7B, ATXN2L, AZI2, BAIAP2, BCAN, BCAS1, BCAS4, BCL2L1, BCL2L12, BCL7B, BCLAF1, BCOR, BECN1, BEX3, BEX5, BFAR, BICDL1, BIN1, BMI1, BMP6, BRF2, BRI3, BSG, BTBD6, C10orf95, C12orf75, C1GALT1, C1QTNF6, C1orf105, C1orf226, C2orf72, C8orf82, CABIN1, CADM4, CAMK1, CAMK2G, CAMTA2, CAND1, CAPG, CAPN2, CAPNS1, CAPRIN1, CATSPERZ, CCDC50, CCDC57, CCKBR, CCND1, CCNE1, CCNH, CCR7, CCT3, CD163L1, CD74, CD81, CD9, CDA, CDC34, CDC42EP5, CDC73, CDH3, CDK2, CDK4, CDK5RAP2, CDKN2D, CDKN3, CDR2L, CELSR1, CENPT, CEP131, CEP170, CEP55, CEP63, CEP85, CERS4, CGA, CGB3, CGB5, CGB8, CHLSN, CHRAC1, CHRNA5, CIB2, CIRBP, CIZ1, CKAP5, CKB, CKMT1A, CKMT1B, CLDN4, CLEC11A, CLEC1A, CLIC1, CLMP, CLN3, CLTB, CLU, CLUH, CMC2, CNBD2, CNFN, CNPY4, COG3, COL9A3, COLGALT1, COMT, COMTD1, COPS7A, CORO1A, CPNE1, CRELD1, CRLF1, CRYBG2, CSF2RA, CSF3R, CSNK1A1, CSNK1E, CSNK2A1, CSTA, CTBP2, CTNNBL1, CXorf49, CXorf49B, CXorf65, CYP2C9, CYP2S1, CYRIB, DAB2, DCC, DCP2, DCXR, DDIT4, DDR1, DDX19B, DDX39B, DDX42, DDX56, DDX59, DESI1, DGKZ, DHRS2, DHX9, DMC1, DNAJC19, DNAJC7, DNM2, DPP4, DPPA3, DSN1, EAF1, EBNA1BP2, EBPL, ECE1, ECH1, ECI1, ECI2, EED, EEF1B2, EEF1G, EFNA3, EIF2AK2, EIF3B, EIF3D, EIF3E, EIF3I, EIF3K, EIF4B, ELOB, EMP3, ENO2, ENSA, ENTPD2, ENTR1, EPB41L3, EPN2, EPO, EPS8, ERAP1, ERF, ERGIC2, ERGIC3, ERO1A, ERP27, ESPN, ETV6, EXT2, EXTL2, F2R, FABP7, FAIM, FAM107B, FAM13A, FAM156A, FAM219B, FAM229B, FAM234B, FANCA, FARP1, FAU, FBLN1, FBLN2, FBXL16, FBXO5, FBXO7, FBXW4, FBXW5, FCHO1, FERMT1, FGD6, FGFR1, FGFR2, FHIP1B, FHL3, FKBP5, FMC1, FMN1, FN1, FOLR1, FRMD4A, FRYL, FSTL3, FUCA2, FURIN, FUT8, FXYD1, FXYD3, FXYD4, FXYD5, FYN, G6PD, GALT, GATA2, GBP1, GCHFR, GCLM, GCNT1, GDI1, GDPD2, GDPD3, GFUS, GFY, GGH, GINS4, GLMP, GLYR1, GMNN, GNAS, GNG8, GOLGB1, GON7, GOSR1, GPHRB, GPI, GPR32, GPR37, GPRIN1, GPSM2, GPX4, GRAMD1A, GRAMD1C, GRAMD2A, GRAMD2B, GRAMD4, GRHL3, GRINA, GRIP1, GRM4, GSK3B, GSTA4, GSTO1, GSTT1, GTF2I, GTF2IRD2B, GTF3C2, H1-2, H2AC19, H2AC25, H2BC11, H2BC12, H2BC15, H2BC4, H2BC5, H4C15, H4C9, HACL2, HAND1, HAUS4, HAVCR1, HCFC1R1, HCN2, HDGF, HEATR1, HEATR5A, HEBP1, HECTD1, HEG1, HELZ, HERPUD2, HES2, HES7, HILPDA, HMBS, HMCES, HMG20B, HMGB1, HNRNPD, HNRNPH1, HNRNPL, HNRNPR, HSD17B4, HSP90B1, HUNK, HYPK, ICA1L, ID1, IDH3B, IFI27L2, IFI6, IFITM1, IFITM3, IFRD1, IGF2BP1, IGFBP2, IGHMBP2, IGSF9, IL6ST, ILF3, IMP4, IMPA2, IMPACT, INF2, ING5, INO80C, INPPL1, IRAK1, IRX4, ISYNA1, ITGA6, ITIH5, ITM2C, ITPR2, ITPRIPL2, IVNS1ABP, JADE2, JMJD1C, JUN, KANK1, KCMF1, KCNE4, KCNN4, KCTD2, KDM6B, KEAP1, KHDRBS1, KHDRBS3, KIAA0930, KLF11, KLF15, KLHL5, KMT5C, KRCC1, KYAT1, L1CAM, LAMA5, LAMB3, LAP3, LARGE2, LCMT1, LCP1, LEP, LGALS16, LGALS3BP, LIMCH1, LIMD1, LIMK2, LITAF, LPCAT1, LPCAT4, LRRC41, LSS, LTA4H, LTAP1, LXN, LY6D, LY6E, LY6G6C, LYPD2, MAF1, MAGEA12, MAGEA2B, MAP4K4, MAP7D1, MAPRE2, MAPRE3, MARVELD1, MATR3, MAZ, MBNL3, MCM8, MDFI, MDH2, MDM2, MED16, MEIG1, METTL25, METTL5, MFAP5, MFF, MFGE8, MFN2, MGLL, MIA2, MICB, MIF4GD, MKNK2, MLEC, MLLT10, MLX, MMP19, MMP2, MORF4L2, MORN3, MOV10, MPC2, MPRIP, MRPL15, MRPL20, MRPS28, MSI2, MTF2, MTHFD1L, MUC1, MUC15, MUTYH, MXD3, MXRA8, MYCT1, MYD88, MYH10, MYL11, MYL6B, MYO9B, MYORG, MYZAP, NAA38, NAA60, NACA, NADSYN1, NAMPT, NAP1L1, NAPA, NBPF15, NBPF20, NCBP2, NCEH1, NCK1, NDST1, NDUFB1, NDUFB10, NDUFB5, NDUFV2, NECTIN3, NEK6, NFE2L1, NICN1, NLE1, NME2, NMI, NMRAL1, NONO, NOP56, NPC1, NPIPA1, NPTN, NR2F2, NR6A1, NRGN, NRIP1, NT5C3A, NTHL1, NUDT1, NUFIP2, NUP50, NUP62, NUP88, NUP93, NUPR1, NUSAP1, NXN, NXNL2, OBSL1, OGFOD1, OLR1, OPA1, OPLAH, ORC4, OSBPL9, P2RY6, PABIR2, PACRGL, PACSIN3, PAGE4, PAPOLA, PARP16, PATJ, PATZ1, PCBP4, PCK2, PCSK6, PCTP, PCYT2, PDE4DIP, PDLIM2, PDXK, PEA15, PGM3, PGRMC1, PHF11, PHF23, PHF6, PHGDH, PHYHD1, PI4KB, PIAS4, PICALM, PIEZO1, PIP5KL1, PKN1, PKP3, PLA2G15, PLCXD1, PLEC, PLEK2, PLEKHA6, PLIN2, PLS3, PMEL, PNISR, PNN, POLD3, POLE2, POLE3, POLR2B, POLR2G, POLR3C, POLRMT, PPFIBP2, PPHLN1, PPIA, PPIC, PPIL2, PPIP5K2, PPM1J, PPP1CB, PPP1R12A, PPP1R21, PPP2R2A, PRDX1, PRIM2, PRKAR1B, PRMT5, PROCR, PRPS1, PRPSAP2, PRR20G, PSAT1, PSIP1, PSMB5, PSMB7, PSMD8, PTBP1, PTCD3, PTGES3, PTH2, PTOV1, PTP4A2, PTPA, PTPN18, PXN, PYCR1, QARS1, QSER1, QSOX1, RAB3IP, RAB7A, RACK1, RALBP1, RAP1A, RAP1B, RAP2C, RARS1, RASA1, RASGRP2, RBBP6, RBBP7, RBIS, RBM3, RBM39, RBM47, RBMS2, RBMX, RCC1, RCN3, RCOR2, REEP1, REEP4, REEP5, RERE, RFK, RFLNB, RFPL4A, RGL1, RGS12, RGS2, RHOD, RIN3, RMI1, RNF135, RNF138, RNF149, RNF24, RPA2, RPL11, RPL13, RPL13A, RPL17, RPL21, RPL23A, RPP21, RPP25L, RPRD1A, RPS11, RPS27, RPS6KA4, RPS9, RSL1D1, RSRP1, RTBDN, RTN4, RTN4IP1, RTN4RL1, RTN4RL2, RUFY1, S100A1, S100A10, S100A13, S100A14, S100A16, S100A6, SACK1A, SACK1D, SAMD5, SAR1B, SAT1, SCAF11, SCNM1, SCPEP1, SDC3, SDCBP, SDF2, SDF4, SDHAF3, SDHAF4, SEC23A, SELENOM, SELENOP, SEMA4B, SEMA6A, SEPTIN11, SEPTIN9, SERF2, SERPINE1, SERPINF1, SERPINH1, SET, SF1, SFXN3, SH3BGRL3, SH3BP4, SH3D19, SIGIRR, SIK3, SKP1, SLC10A3, SLC11A2, SLC16A4, SLC1A6, SLC20A2, SLC25A20, SLC25A3, SLC25A36, SLC25A42, SLC27A1, SLC29A1, SLC29A4, SLC36A1, SLC3A2, SLC41A2, SLC4A2, SLC66A3, SLC6A19, SLC6A8, SLC6A9, SLC75A1, SLC7A4, SLC7A5, SLC7A6, SLC7A7, SLC7A8, SLN, SMARCA2, SMARCA4, SMDT1, SMIM1, SMIM36, SNTA1, SNX8, SOHLH2, SORBS3, SP6, SPA17, SPANXB1, SPANXN5, SPATA22, SPECC1, SPHK2, SPOUT1, SRC, SRSF11, SRSF2, SRSF6, SRSF7, SSBP3, SSBP4, SSH3, ST13, ST3GAL2, ST6GALNAC4, ST8SIA4, STAG2, STAP2, STARD10, STEAP3, STIM1, STIM2, STK17A, SUCLA2, SUPT5H, SURF4, TACC1, TAF1D, TAF6, TAPBP, TATDN1, TBC1D15, TBCE, TBX18, TCF12, TCF19, TCF4, TDRD3, TDRD7, TDRP, TECPR1, TERF2, TES, TEX19, TFF1, TFG, TGIF2, THRAP3, TIA1, TIFA, TINCR, TJP1, TJP2, TKTL1, TLCD1, TLE5, TM2D2, TMC6, TMCC3, TMEM126B, TMEM139, TMEM254, TMEM39A, TMEM44, TMEM52B, TMEM59, TMEM87A, TMSB15A, TMUB1, TMX4, TNFRSF21, TNFSF9, TNNT1, TNNT3, TNRC18, TOB2, TOP3B, TPGS1, TPI1, TPM1, TPM2, TPRKB, TRA2A, TRIM27, TRIM34, TRIM8, TRIP6, TRMT10A, TROAP, TRRAP, TSC22D1, TSPAN31, TSPAN7, TTC9C, TTLL5, TUBA1A, TUBB3, TUBGCP3, TWSG1, UBA52, UBAC2, UBE2B, UBE2D3, UBE2K, UFD1, UPK1A, UQCR11, USF2, USP11, VAMP7, VAV1, VCF1, VCF2, VDAC1, VDAC2, VKORC1, VPS26C, VPS41, WARS1, WASHC2A, WDR18, WDR33, WDR45B, WDR46, WDR74, WEE1, WIPI1, WNT6, WSB2, XAGE3, XPO1, XXYLT1, YAP1, YBX3, YDJC, YPEL2, YTHDF1, YWHAZ, ZC3H13, ZC3H14, ZDHHC16, ZDHHC4, ZER1, ZFAND2A, ZFPL1, ZMYND11, ZNF219, ZNF251, ZNF331, ZNF664, ZNF750, ZNF761, ZNF778, ZNG1E
Column: CAM4-12-4543-s005.xlsx-JAR_DEG-Unnamed_1
Caption: 3851 significantly DEGs by vorinostat in JAR and JEG‐3 cells (Figure 4C and Tables **S2**)  Table S2  Click here for additional data file

Paper: PMC9972027
